Paper: PMC5732792
Gene lists read by software from the paper's tables and supplementary files (Rummagene). Names were converted to human gene symbols, whatever the organism studied; row order is not kept.

Column: oncotarget-08-104123-s002.xlsx-Sheet1-Gene
Caption: selected EAC (10 with overexpression, 10 with loss, and 13 with a heterogeneous expression) (**Supplementary Table 4**)
Genes (6): ARID1A DOCK2 ELMO1 PIK3CA SMAD4 TP53
